Paper: PMC11052917
Source: Rummagene, which extracts columns of genes from supplementary tables. Genes are given as human symbols even where the study used another organism, and not in the table's order.

Column: mmc19.xlsx-Sheet1-Unnamed_1
Genes (526): ERVV-1 CLHC1 PLEKHS1 LRRCC1 SERINC5 DYNC1H1 USP38 CYTH4 HORMAD2 PTAR1 KCTD1 TUB C3orf49 SMIM18 GAS6 MDH1 ZNF121 ZNF620 CEP97 KXD1 SASS6 LEPROT DNAL4 CEP43 IVL ITPRIPL2 ZNF408 SLAIN2 SYNJ1 DYSF ENGASE ZNF296 CHPF SDCCAG8 C2CD5 GINS4 KIF6 POLR3H TMEM63C FAM117B AUNIP TACC3 HMX3 LMNTD1 CEP128 SEC14L4 LEO1 HAUS2 TLR10 DENND10 SORBS1 LYST GTSE1 UNC5CL INTS6L TUBGCP4 RGL4 SCN4A FKBP11 HAUS7 MTMR9 DENND1C ALDH8A1 USF3 UBE2Q1 KIFC1 MIEN1 PRR32 MTMR11 ZNF322 POFUT1 ANKRD45 ZNF780B MATK ARL3 LTB FNDC3A CAPRIN2 ATP11B DZIP1 TTI2 LRRC45 TLN1 MAPRE1 NR0B1 UGP2 ZFP90 KLHL30 DMBT1 DCDC2 SPICE1 KLHL6 CEP250 GNAI1 CLEC11A MAP7D3 NLRC5 DEMA1 CAMK2N2 RUVBL2 TCHP TRAF5 CEP290 ATG5 RAB26 GOLGA6D AGPAT2 DIS3L NDRG2 CCDC14 HPS4 SLC1A4 CHODL ACTMAP CDK5RAP2 LGI2 SNX21 AK6 ANP32E CCDC51 CPA4 NALF1 SLC35F1 ATAD5 MKKS RASSF7 RAB11FIP5 CAPN6 NIN ANP32D FBXO9 PLAG1 CEP164 NME9 GRAP RLBP1 PIAS4 RABL6 ATF4 C1QTNF2 NUP107 E2F1 KIF1A ANP32B RAPGEF6 CLPTM1 CKAP5 AURKA AMN1 NUDT5 HAUS1 TWSG1 ERVV-2 NUDT21 TCEA2 BEAN1 APPL1 ZNF365 KLHL35 LONRF1 INPP1 ASAP1 CFAP300 ST7L CEP68 PLEKHG3 VPS25 CCDC88B SNCG NLRC3 FNTB DCTN4 PPP4R3B HOOK3 HEMK2 RBM39 CETN3 MOGAT3 RRAGD ZNF747 ZNF721 CDK2 LRTM3 MGAT4C KATNA1 NAE1 TRPM1 ODF2 DYNC1LI1 SHD PGBD4 SAXO6 SEMA4F CDC45 CCDC66 CSPP1 TTC6 MAL TMEM86B SNAP91 NHERF1 CPAP BLTP1 RFPL4A PEAR1 PLVAP WAPL IFT81 GPAA1 BCAR3 ADCK2 CCNF SLC9B1 MT-ND4L TBX15 LAMP5 PLA2G6 PCDH9 VPS37A WDR62 RABL2B TUBG2 SFI1 LATS2 STEEP1 ARHGEF38 MFAP1 RAPSN DNAL1 CYB5B RAB15 TUBGCP5 SENP7 MAP4K3 PAOX SP6 CDIP1 TMEM132C LAS1L RABL2A FLII ZNF677 NEK1 SENP5 ZNF701 KCNH5 ZNF799 HMMR TDRKH PKN2 UQCC6 LZTR1 NR6A1 PTPN21 KCTD4 WDR83 CEP192 GPRC5C CEP70 GOLGA6C TRIM15 TRIM6-TRIM34 NEK6 WDR13 CUEDC1 RELCH MTMR1 ILRUN ELP6 CD2AP TAF1D TP53TG3E CEP85 C9orf40 AKAP9 GOLGA6A UBL3 ALMS1 DOCK8 PLEKHH1 IFT43 FGF11 ULBP3 CAMSAP3 CEP131 DVL3 ERCC6L PNPLA7 VCPIP1 PDE4C SLC18A2 TSEN2 DDX11 RPP25 TNFAIP3 RAB11FIP3 ENKD1 ITGB6 TRAPPC14 TUBGCP2 KIF19 IL4R TOM1 CEP20 KIF2A CDKL2 GOLGA6B MYO18B GKAP1 DNAH14 ASIC4 ARHGAP40 GPR162 CPE TOP6BL PXN MID1 G6PD SMAD4 NDC80 KIF2C SERPINB6 HIPK1 STK26 FRMD8 PLEKHA4 MAGEB16 RSPH1 ZNF443 NEK2 LMF2 RIMKLB OAS2 ANP32A PAFAH1B1 TYSND1 KLHL4 CEP152 TRPV3 MZT2A ALPK1 MED20 ZBTB24 N4BP3 TMEM170B ZNF280D UBR4 TXLNA FBF1 TRIM38 NMRK1 KLHL12 CD163L1 KNSTRN DAPK1 TTC39A NAA40 ZNF112 LMTK2 FAM241B ZNF12 DYNC2I1 CAPS2 PXK CEP170B GABBR1 ZMYM1 OR4N4 RAB11B KLHL21 BIRC7 TRIM34 CAPN7 ZBED6 GNB5 BCAS2 SKA3 BRMS1 NFKBIB CCDC92 PCLAF KIF5B ZSCAN10 MPP1 CRACDL CYLD UBA3 ZNF780A RAB22A RFPL4AL1 AHI1 SPPL2B KIRREL2 RNF39 ID2 CGAS UBXN2A HK2 ROBO2 C20orf96 TGIF2 CPT1C PIBF1 TRAT1 RTTN CABCOCO1 BCO1 TBC1D31 GVQW3 PRICKLE4 QRSL1 CCP110 TEK KIAA0753 GATD3 CENPU RAB3IL1 RHEBL1 ZNF616 OBSL1 AAAS RAB3A ACADS DDHD2 ZBED1 CNTRL BBOF1 KEAP1 PLK4 NAA11 DCAF13 PTPN20 MAP3K11 GAPDHS ZFAND1 NEDD1 PODXL RIOK3 ACTR8 ANKAR BUD31 DLGAP5 C2CD3 NIT2 CEP19 THAP6 EDRF1 HAUS6 CROCC EXTL1 GNAI3 CLMB DRC2 HOXB4 MAPKAPK2 CCDC13 INPP4B NPTX2 CEP170 HSPBP1 RMDN1 CHST15 ARHGAP29 IFT70A DYNC1LI2 LGR4 DHRS1 PLEKHG6 FCHO2 SLC35D3 LRIF1 POLD4 CEP55 MAP3K13 NINJ2 VSIG10 CTNNBL1 EEF1AKMT3 LRRC7 ADPGK CNTROB ZNF766 CHD3 CRIP1 TMEM63A AKNA HSPA4L CNOT10 CEP350 MZT2B IL1RN NUDT17 PCNT SPAG9 GRAPL OCRL OAZ1 IL17RB CNTLN TAP1 CCDC57 RAB11A CRMP1 AK5 PRKCQ PIK3R5 STK32A PCM1 MICALL1 MYO5A TRIM2 BICC1 ZNF274 EMC6 DCTN2 CEP95 HNMT TMEM169 RNF167 UXT PSMB5 CEP72 FNIP2 VLDLR DHX35 CD226

Column: mmc20.xlsx-Sheet1-Unnamed_1
Genes (99): KIFC1 PXK LMNTD1 GTSE1 GVQW3 CCDC92 POFUT1 HOXB4 BUD31 TUB ZNF780A ZNF721 TMEM170B GPR162 GPRC5C UQCC6 AURKA CCP110 ZNF322 PLEKHA4 SENP5 MZT2B LRIF1 CEP131 SLAIN2 RAB26 TBC1D31 MZT2A ZNF799 CAMSAP3 CCDC13 ZNF296 GKAP1 CDK2 C20orf96 C3orf49 TRAPPC14 ATAD5 FKBP11 ZNF677 ZNF365 PLAG1 CAPS2 FGF11 TCEA2 BBOF1 CEP95 ZNF780B NINJ2 ERVV-1 ZNF766 THAP6 MATK LMF2 ZNF616 DLGAP5 STEEP1 OR4N4 RAB11FIP5 ZNF747 LRTM3 ERVV-2 PCLAF MOGAT3 SFI1 FAM241B DCAF13 WDR13 KIF19 PLVAP IFT81 FAM117B CENPU CGAS PLK4 CRIP1 INTS6L AGPAT2 RBM39 RNF39 PGBD4 MAPKAPK2 TAF1D ITPRIPL2 ADCK2 C1QTNF2 EMC6 ZSCAN10 ZNF701 NUDT21 MYO5A ZNF443 DHX35 SAXO6 SPPL2B MAP7D3 ENKD1 RPP25 BICC1
